Paper: PMC5720138
Gene lists read by software from the paper's tables and supplementary files (Rummagene). Names were converted to human gene symbols, whatever the organism studied; row order is not kept.

Column: v1.xml-Table_1-Pathway
Genes (35): AGT ALOX5 CACNG6 CCL2 CCR3 CNPY3 COL26A1 CYP2C19 CYSLTR1 CYSLTR2 DPP10 ERAS FOSL1 HSPA1B IL13 IL17RA IL4 IL5RA KIF3A MT-CO2 NAT2 NOS2 PPARG PTGDR PTGDR2 RAB1A RNASE3 SLC6A12 SPINK5 STK10 TAP2 TBXA2R TBXAS1 TLR3 UBE3C
